Source: Rummagene, which extracts columns of genes from supplementary tables. Genes are given as human symbols even where the study used another organism, and not in the table's order.

Genes (8): IFITM2, PARP9, SLFN5, DDX60, NLRC5, XAF1, GBP1, SP140L
Column: 13100_2022_Article_277.nxml--Gene
Caption: filtered for IFN-inducible transcripts containing TE-derived exon(s), and found 44 transcripts from 34 genes (**1**)  List of candidate genes with TE-derived exonsTEPARP9GBP1DDX60NLRC5CS012XAF1SLFN5IFITM2PLAT3SP140L

Paper: PMC9446614
